Paper: PMC13753672 (part 17 of 61)
Source: Rummagene, which extracts columns of genes from supplementary tables. Genes are given as human symbols even where the study used another organism, and not in the table's order.

Column: PTR-40-6154-s001.xlsx-Sheet1-Unnamed_46
Genes (1891): MOCS1, UBC, ALG1, HIC1, XPNPEP1, ITM2C, UFC1, DAND5, CLIP2, RHOBTB2, VIPAS39, GSTA3, POLR1E, CCDC184, NUDT15, PARP10, PRTG, L3MBTL2, TXNL4A, SNRNP25, GATB, UNC5B, TNNI2, GRAP, ALDH3A1, CAMKMT, NCLN, RMND5B, SLC46A1, PET100, TPST2, HAGH, SLC61A1, GPS1, VGF, TMEM179, ATP6V1F, TARBP2, RPL18, SVOP, PIGQ, ADCYAP1R1, GPAT4, OVCA2, PRDX2, GNA11, SLC40A1, AKR1A1, EID2, GDPD1, HMOX1, NFKB2, RPL19, GPAA1, NQO1, TRAPPC12, SPHK2, TMEM158, PEX16, PTRH1, PLSCR1, ENO3, FKBP8, NNMT, PDCD2L, SERGEF, ST6GALNAC4, LIPA, CTSA, NUP93, P2RX1, KRT14, ENGASE, PHC2, GPANK1, PYCR2, PSMA7, TSEN34, RCAN1, ZC3H12A, GSTA1, RRP1, GRTP1, NWD1, MAB21L3, DHX34, MECR, ESD, CHMP6, NR1I3, TMEM160, MRPS26, LMAN2, GALK1, EPN2, SDHAF1, SWSAP1, INTS5, ATP8A2, SEMA4A, SLC25A5, RMI2, BSG, ZBTB17, GSDME, ST3GAL3, MRGPRE, CCDC124, TEAD2, ZSWIM7, ABHD12, RUNDC3A, LAMC2, TMEM238, BCKDK, C1RL, CCDC51, NDUFB1, PARVB, COX7A2L, CREG1, TMEM177, RPS19BP1, SMPD1, TNFRSF9, S100A16, XDH, ALAD, RPP14, FCGRT, GPX4, CERK, VPS11, ALDH3B1, SLC25A10, GLRX5, DCTPP1, FARS2, AP1M1, SSNA1, SEMA5A, FTH1, SLC22A5, ATP5MC2, WASHC1, GLA, SCAMP4, LCN2, HDHD3, HK1, GSTM3, HIP1, PSMC4, CDK5, GPR84, ASS1, CCT7, FDXR, AMDHD2, DUSP15, NOP9, DNPH1, INKA1, COG8, M1AP, SHKBP1, MAPKAPK2, DUSP28, CCDC107, LYNX1, ORAI1, PRPF19, PRUNE1, CDC6, LAPTM4B, GJC2, POLR2A, C1QTNF1, ST6GAL1, TMBIM6, NUDT9, EEF1AKMT4, MRPS23, FER1L6, SIN3B, CAPN1, NDUFB9, DNASE2, PRKCSH, H4C8, UBR4, GART, GSTZ1, GRWD1, ATP5F1D, IPO13, LRRC61, FAIM2, SNRNP40, POLR2F, ENTPD6, SF3B3, TCF23, CLBA1, DPP7, ACOX2, PIK3R5, BABAM1, ABCC3, ADRM1, HM13, MC3R, NUDT8, TMEM208, INHBB, SLC16A13, BTG1, DBP, PTK7, SGCA, GTF3A, DYNC2I2, PGLS, TCP11L2, KRT16, ERCC1, TAF6L, TBCB, CENPB, NME2, ZXDC, C12orf57, HIF1AN, ABCC4, RAP1GAP, KLHL21, TOMM40L, PKIG, PANX1, MCAT, PARL, TOM1, UBL7, ATP1A1, SIL1, NDUFA8, MYL4, ZFAND2B, CHD1L, ABHD14A, STX8, MRPS14, VAT1, PROCR, LY6E, TSPAN11, MKNK2, METRN, BAG6, BOD1, RITA1, PHETA1, SLC39A3, HSPB8, FBXO6, DDRGK1, EIF6, EDC3, FDX2, PTGIS, PELP1, XAB2, MON1A, CD300LB, CRYZ, NID1, ACY1, MRTO4, CCL17, G6PC3, CROCC2, MSANTD3, POR, MSLN, ESRRA, PEPD, BAALC, RING1, MGST2, CDK5RAP3, HMGCL, DUSP4, TESK1, NUDT6, PTTG1IP, ADGRB2, ICA1, LAYN, FBXL6, MED22, CCN5, SMIM7, DNAJB13, TXNRD1, WDR25, SAC3D1, NECTIN2, PML, LRRC14, RASGEF1B, EIF3D, SLC9A9, NUDT14, FEM1A, CTSW, PPP1CA, PRDX1, NUBP1, PPP2R5A, LIMD2, PSMB10, GSTM1, TMEM120A, SLC2A6, TTC36, IL36G, RNASEK, MAP1LC3A, DGCR6, POLR2E, PPP1R37, MRPL12, DAP3, ATP8B4, FNDC10, NR1H3, UQCRH, SLC15A4, FEN1, C8G, VMA12, NPLOC4, AKT2, ARHGEF10L, ALDH3B2, DECR1, HFE, EVA1B, COX4I1, STOML2, CCDC33, UFSP1, TMEM132A, EIF3K, TIMM10, HEXA, MKRN1, R3HCC1, CAT, SUMF2, EXOSC4, FLCN, SLC39A4, BCAT2, ASTN2, CLPTM1L, MDH2, MOCS3, S100A14, CCDC92B, USP4, POLR1B, NEK9, HS1BP3, ETV4, SDF2, CCDC194, ATP8B3, THAP4, TMEM119, PHF5A, RPL36, BOLA2, REX1BD, NINJ1, FCRLB, MRPL2, CC2D1A, SREBF1, INPP5D, SLC35B2, LIF, PLOD3, NAGLU, EHF, PMM1, NAT9, TMEM176B, HGSNAT, N4BP3, MAMDC2, TNFRSF21, CREB3, IBA57, FGGY, WFDC3, AQP8, CACNB3, FKRP, SPSB2, ABHD1, IMMP2L, TGFB1, TIMM17B, SUCLG1, MBP, RRP36, HSPBP1, MIEN1, KLK6, PRDX6, GADD45GIP1, MRPL34, CXXC1, CEMIP, GTF3C5, QDPR, SAYSD1, MEPCE, DMTN, ASGR1, IER3, ANKRD66, ADAMTS7, FGD3, PRPF31, SH3GLB2, WDTC1, CHID1, UCP2, SLC12A9, OSER1, APBA3, MTG2, BCAS3, FKBP4, SNF8, EFTUD2, NHP2, SLX9, ALDH2, FAAP20, CTU1, FBXW5, SLC15A3, MAN1B1, IL17RD, GPATCH3, TECTA, ABHD8, CUEDC2, PPT2, NDUFC1, RPLP2, ZNF394, COG2, GALNS, ELOF1, ABCA7, CFAP161, TYW1, MTX1, SPTBN4, SLC39A7, ADCK2, NTPCR, MRPL4, DEF8, ADGRF5, TMEM106C, SNRPD2, CHCHD2, TGM2, KHK, MIMS2, TMEM192, GCLM, ZDHHC14, MORN1, RNF121, PPP2R1A, AMIGO1, ANKRD54, NUBPL, LY6S, THAP3, PNPLA7, SLC2A9, RNF40, SLC39A11, SORD, IKBKG, COG4, COX10, POLR2H, CAPNS1, STRA6, S100A4, POLD1, ARMC6, GCH1, SPAAR, RPP25L, GCN1, EEF1A2, PPP1R16A, SLC20A2, TWF2, KRT76, TALDO1, CYFIP2, LZTS2, SQSTM1, LRRC41, SLC25A20, UQCC5, SLC2A8, PXMP2, NEURL3, PNPO, ARL2, MRPL54, COPS9, MUL1, NDUFS8, TWNK, DDX54, DDX41, IPO4, ELAC2, TATDN2, RGS3, MRI1, ARHGDIB, ROGDI, CNPY2, SMAD3, TMEM147, EVA1C, GSTO1, DHRS7B, DEDD2, MCM2, PRMT1, WDR24, TREM2, CD63, CLCN7, SOCS1, HEXIM1, TOR2A, GCDH, GET4, RPSA, TRMO, UBA1, GSR, RABEPK, UNC119, HSD17B10, MPEG1, PTGES, BLOC1S3, TSPO, UPK3BL1, ACSF3, IFT27, FTL, SND1, UBTD1, SARDH, BUD23, GGA1, MVB12A, CCDC71, DAPK3, CCDC97, RRP9, HDAC6, GPRC5D, TRIM28, PEMT, SHQ1, LAMP1, VPS8, TNFRSF1B, PDE2A, OAF, ZNF235, RTCB, CLPP, ZSCAN2, SLPI, HMGA1, PPP1R9B, TMBIM4, SMIM12, NDUFS2, CEBPB, EIF3B, RUNDC1, SOD1, CLN8, TBC1D13, URM1, PTH1R, EIF2B5, RAB1B, FAU, RPS20, DDIT4, LIPT2, OGDH, LRIG1, NIBAN2, FCSK, FAM89B, RPN1, SLC49A4, MAP3K10, NDUFB11, SLC22A23, PRKAR1B, NRGN, TXNDC5, SNX17, MYLK2, SYS1, PTDSS1, PSEN2, SNRPB, CD93, RAB20, HOMER3, EEF1B2, MPI, IFT140, CDH24, PPIB, GSS, OLFM1, BCL7C, HACL2, TRAF5, ICAM5, ASCC1, GOT2, TMEM222, NDUFB7, IFT22, KATNB1, RHOC, FBXO44, EXTL3, H6PD, FRMD8, PLEKHM2, CAMP, SLC8B1, THAP7, VRK3, NFKBIA, MCM7, CLUH, AVPI1, BAD, TREML4, EDEM2, LAMTOR1, VPS35L, RPS14, IL33R, THBS2, TINAGL1, MMP2, RPL13A, SPNS1, SCO2, COL6A2, MRPL45, SYN2, AP2S1, BAMBI, NAGPA, ILRUN, DGKZ, CTSD, GTPBP3, CRLF1, CHST15, CTNS, SMYD4, PDE1B, UQCR11, PSMB5, YJEFN3, FOXO4, DRC9, RRP12, TMEM38A, LCMT2, OPLAH, CCL5, NME1, MED28, HINT1, ITGA3, RPS11, IMMP1L, DNM1, RNF185, TSKU, MPV17L2, TMEM229B, CDC42EP4, VSIR, BBLN, MTG1, TMEM14C, OLR1, LGALS1, CAD, NSMCE1, HDAC5, ACAA2, SORCS2, DNAL4, PPP1R14B, EIPR1, NRXN2, EEIG1, LRRC20, MRM2, TRABD, ITGB2, PSKH1, WDR93, OTUB1, ATP6V0E2, TIMM13, EPHX1, SLCO2A1, PLET1, PIGU, ATP6V0B, RPL10, CRLF2, VPS72, DDB1, GPR137, KIFC3, AARSD1, PLB1, ACOT7, TTC39C, CDK9, UQCC2, TPGS1, EOLA1, BRMS1, BCL2L1, RBCK1, SUOX, QRSL1, FRAT2, SLC5A6, LOXL1, GSDMD, GEMIN5, HPDL, IP6K1, AUP1, MUS81, GCLC, SNAP47, DCAF15, DNPEP, EGLN2, NOP2, MTFR1L, BIN3, PTGDS, CHCHD6, TBC1D10A, EEPD1, DPCD, NXT1, DLGAP1, EXOC3L4, DES, TUT1, GDE1, MB21D2, TMEM141, DNAJC12, COA3, DDX28, PPIE, NTN1, CD82, CFAP410, EXOSC5, DDX56, PDLIM2, CYB5R5, GRHL2, SDF2L1, PSMD2, CAPG, BORCS5, RBM15B, AARS2, ADORA2B, APRT, FGFR1, BAX, TMUB2, SAP30L, AGRP, RPS5, ATG101, RELL2, TBL3, GDNF, ETV5, CSK, ABCC1, FIS1, MGAT4B, NFS1, PSMG3, NOSIP, PTP4A3, RPUSD3, TMED1, PIK3R2, LANCL1, MRPS16, CMTR1, KCTD2, TRAPPC5, MRPS27, MTFP1, LAMC3, CBR1, SRPRB, PNKD, SLC35E4, SLC19A1, ACO2, SLC11A2, CNGA3, ITGB3, ANGPTL4, MFSD12, FBXL15, LYPLA2, ZC3HC1, PYCR3, DCHS1, TSR3, PRR13, FAH, MTARC2, IFRD2, VAMP8, GRPEL1, PLBD2, PEX19, NME3, NYX, FAM174C, RRAD, AAAS, TRAPPC9, IDNK, NMRAL1, NDUFS3, PAFAH2, ABCB6, SLC25A1, KCNJ15, ITGB5, EIF4A3, NCBP1, SSC4D, SQOR, MRPL38, FMC1, PEBP1, WIPI2, TTLL12, NXN, CCT3, ANO10, AQP3, TMEM53, ECH1, PGAP3, APEH, CHPF2, ARHGEF19, TMEM256, BCKDHA, POLR1A, ZFPM1, ALAS1, NOMO1, SPG21, B3GNT3, RCC1L, PRAM1, TIGIT, NDUFB2, FAM220A, CCL8, KANK3, TOGARAM2, PLEKHO2, TRAP1, ENHO, RPS6KA1, F8A1, TUFM, ATP5MC3, TSFM, SRXN1, TMEM176A, RPL32, MRPL14, TRIM45, AMFR, FOXF2, GLMP, IL1A, CST3, CDC37, WBP1, CCDC92, ANAPC2, DNAAF5, TKFC, CLPTM1, LEMD2, SPR, CCNO, ADPRH, ACACB, DRAP1, ZSWIM4, RAB42, SLC16A5, PARK7, MRPS18B, FOLR1, TMUB1, HYAL3, PLIN3, IGHMBP2, TTPAL, SPG7, THEM6, UQCC3, ANKRD9, GIPC2, TFEB, VPS51, SMG5, SSR4, NAA10, PITPNM1, UBB, PDK4, OAZ1, PUF60, S100A3, LRP10, IMPDH2, HRCT1, PDXK, ATG13, OGFOD2, CYC1, DPH3, ZNRD2, ADCK1, AOC1, SLC27A4, COX14, ZNHIT1, RPS16, BOP1, TEX264, MAP3K11, MSTO1, KLC4, P4HB, CXCL16, SF3B5, ZC3H10, TRAPPC2L, TOR1A, PFDN6, WDR18, CRACR2B, WTIP, KLHL25, KEAP1, PSMD13, YIPF1, ETFB, FUCA1, SLC11A1, EPPK1, BIN1, WDR74, SMDT1, GIPC1, PRKAG1, PIN1, RELT, ATG4B, CSTB, ATP5PD, HMGXB3, RPLP0, CD33, VPS18, POLR1C, IL16, GSTA4, TRAF1, OMP, TENM4, NMNAT3, ADA, UQCRFS1, MRPS34, TEN1, RDM1, EIF2D, AIP, ABHD4, DDOST, SBK1, H2AC18, B9D2, COPRS, BRF2, B9D1, UBE2O, ORAI2, SDC1, NUDT22, VNN1, VWF, POLR2I, GSTM5, NOP16, PLPPR2, GBA1, GCHFR, UBOX5, MMD, RPS13, AAMP, TSPAN5, WRAP73, POLDIP3, CDCA5, EHD1, TTYH2, SNTA1, SLC6A7, FAM221B, TUBA4A, NLE1, DUSP9, ADPRS, KRT17, EPHB2, ALPL, STARD5, TYSND1, CARD10, CD151, EIF5A, YIF1A, STOM, NIPAL3, MICU1, XPC, NELFB, SHLD1, CIAPIN1, AHCY, FXN, COMTD1, GTF2H4, TBC1D17, TMEM109, RPL39, ANGEL1, LRWD1, DGAT2, MAP2K2, MRPL44, MINDY1, COQ4, GPR19, VPS33A, TAF10, PSMC3, RBBP4, TRMT1, DPH1, CCDC183, ADCK5, OAZ2, TNNT2, FAAP100, ACOD1, CIB1, CCDC87, EIF3G, DIPK1C, DHDDS, RPA1, NUDT18, ELFN1, HSD17B8, ALDH16A1, DOK1, TMX2, LGR6, CYP26B1, TAF6, ATP5MG, TSPAN4, SLC67A2, ARHGAP45, SCARB1, MLYCD, PGD, NDUFA10, TMEM121, PLEKHG4, GORASP1, NABP2, CTSZ, GABARAPL2, DUSP2, ACKR2, MRPL11, U2AF2, DMAC2, CYB561A3, HMCES, MOCOS, NME6, TXNRD2, DHODH, NPAS1, PLXDC1, FAM180A, ABTB1, MPRIP, RNF183, DRG1, TYRO3, TNXB, NPR1, SCAP, ELP5, CCDC3, NRDE2, CDPF1, NANS, CALR3, AP5B1, CDK2AP2, TNFAIP2, RBKS, CUEDC1, UMPS, CYB5A, WDR89, CAMK2A, ZBTB22, STUB1, SDHC, GALNT9, ADCY7, RAB5IF, NCAPH2, RXRB, OXLD1, PSMC5, RPS3, TMEM214, PLD3, PLIN2, TSPAN17, GPR108, YIPF3, FOSL1, UBE2G2, RNF187, FBXW8, NDUFA9, RETREG2, UROD, SNAPC2, SCRN2, ESS2, GGA2, HSD3B7, INO80B, RPL8, GBE1, TMEM101, SCAND1, PTPRN, ITPRIPL2, RPS15, COMMD9, TMEM98, JADE2, URGCP, GTPBP1, RHOV, CD300A, SLC1A2, USP39, TESMIN, LHFPL2, PRMT7, PHOSPHO1, EMILIN1, SLC43A2, RCE1, ASL, EEF2, ALKBH7, POLDIP2, SLC1A4, NELFCD, MAF1, MRPS24, FBXO21, ERGIC3, PGPEP1, GET3, HYAL2, MIGA2, TMEM242, CCNE1, HRAS, MFSD6, MCM5, GALNT10, EIF2B4, TMEM205, UQCR10, GLUL, ACADVL, SHTN1, PTCD1, ATP6V0D1, PLOD1, SLC35A4, SLC33A2, CCDC85B, RWDD2B, MED16, GDPD5, OGDHL, PRCD, SLC48A1, COPE, NIT2, PPP1R35, GRK6, NDUFA13, RPLP1, ZNHIT2, RACK1, SDF4, MYPOP, CTSL, FLYWCH1, NUDCD3, PSMB4, DPT, ABT1, DCTN3, TBCC, GNAT2, NADK, EPB41, MRPL53, PEF1, EHMT2, NOS2, MIPEP, DGAT1, UBXN6, MRPS18A, SACK1H, FLNC, PINK1, ATP9A, POLL, FAM53A, AP5S1, POLRMT, ARMC5, POFUT1, HSD11B1, PSMB3, JRK, RPL18A, APH1A, MYO16, RAB37, GSTA2, BLVRB, PSMA5, CHPF, SLC25A44, NOL6, GAA, MCRS1, ROM1, PHB1, SYNPO, MTCH1, GNGT2, RETSAT, PPM1F, LENG9, NDUFA11, DTX4, SMARCB1, CLDN15, PSMD4, CTNNBL1, PPCS, GFUS, CCL2, ANAPC7, NAGA, ACAD10, GNB1L, AGPAT2, CNPY3, EMC10, LY6D, NDUFB8, RPS19, TOMM20, PSME2, CDC34, NELFE, ALDH9A1, PCTP, TRIM47, SMOX, DNLZ, MROH1, COPS6, MGLL, MMP3, CHAF1B, EEF1D, PSMB6, KPTN, NAPSA, POMGNT2, MRPS11, NUDT1, MEIS3, KLHDC4, SMIM20, TMEM203, GSTP1, AEN, MFGE8, ZBTB3, LTBP1, B3GALT4, CHMP1A, MYBBP1A, SPSB3, BTBD2, HPS6, STX6, LRFN4, POLD2, DHX30, ATOX1, SUMO3, RHBDD3, TMEM185B, RHOD, NOP53, LOXL3, MYD88, HMBS, ENDOG, PSME1, DPM3, BRI3, GPR153, RPS18, COMMD2, ACOT8, HAUS8, UCKL1, FAM20C, LDLRAP1, UBAC2, ALG2, EIF3F, RFC2, ASB4, NUDT16L1, RGS12, TKT, INAVA, SLC35H1, AXL, BYSL, LYSMD1, EPHX2, GUSB, ITGB7, RPS9, COX6B1, SEPHS2, PPM1G, HYI, PLPP2, GPSM3, EEFSEC, DHX37, HMCN2, RBFA, GEMIN7, MPZL3, RNH1, NDUFS7, NFKBIL1, CYB561D2, MRPL28, SAMM50, VPS25, ACADS, ASIC1, ATP13A2, NUBP2, SLC45A4, DDX49, PRSS36, GPRC5A, DOLK, DYNLL2, GEMIN4, SPRY4, SH2B2, TWIST2, EARS2, MED29, CTSB, CFAP77, ARPC4, INSYN1, H2AJ, MRPL10, TOR4A, PNPLA2, SERP2, ADAMTSL2, SEMA6B, BDKRB2, GPN1, MGMT, RAB43, WDR83OS, NPHP4, GPN2, RTF2, TSC22D1, THOC5, LYPD6B, ANTKMT, NME4, RUVBL2, INF2, UQCRC1, BCL2L15, FGFBP1, VPS37B, MCRIP2, ABCC2, IER5, RAB31, TMEM134, UCK1, SYN1, IMP3, HRH1, POLR2L, MAPK8IP1, CPT1A, GSTO2, PTGES2, ZNF219, CCS, H4C1, GSTA5, CCDC88B, CNDP2, SULT2B1, CCND3, PES1, EIF1, BCS1L, TM4SF1, CSF1R, RTN2, PEX6, NUP62, RPL7L1, HINT2, GUK1, HIGD2A, FARSA, SIVA1, MACROD1, MRPS6, PITPNC1, PNKP, EEF1AKMT1, RPS27, COL18A1, NUCB1, CD320, SALL2, YKT6, IGFBP4, ENTPD5, IL17RC, COMMD5, DPP3, AP1S1, ISYNA1, IL12RB1, TNFRSF1A, MVP, DCAF11, CCDC22, ABCF3, CLPB, COQ8A, TIMM22, COTL1, HLF, PWP2, DET1, ABI3, AP1B1, MMP10, RENBP, FIZ1, EDF1, LAMTOR5, AP2A1, RPS6KA4, FANCE, PPP1R11, TYMP, UPP1, ZFTRAF1, ATF6B, LRRC4B, SSTR5, IRF1, PRR7, TIGD5, DHRS3, RAD51D, INTS1, NR1H2, PIR, FAM234A, PTDSS2, ORAI3, PTGIR, SDHB, IRF2BP1, POMT2, TMEM115, RAP1GAP2, PAFAH1B3, AK1, IL18RAP, NBL1, SDSL, STEAP4, GPC1, NR2F6, SLC35F6, NDUFAF8, GALR2, COQ9, ATIC, SLCO4A1, AKT1S1, GPLD1, LAMTOR4, CSRNP1, BDKRB1, RPA2, PKP3, HEXB, LRRC8D, CORO1B, THTPA, NDUFAF3, WDR81, MAP1A, DPEP1, CYTH2, AGPAT3, JOSD1, RANGAP1, LRRC73, MEA1, NTMT1, MRPS7, CTDP1, MRPL20, CHTF8, HMGCS2, SUDS3, BMPER, SLC66A1, AICDA, ABCF2, GALK2, OGFOD3, SEPTIN9, MYO18A, ATP5F1B, ASPSCR1, TSSC4, RIOX1, PSMD5, HTRA2, BAG1, TRIP6, GSN, AZIN2, BOLA1, SLC25A39, S100A6, ZBTB7C, EMP3, PPP6R1, C1QBP, RPL37A, PCDHA9, PARD6A, NDUFS6, GFI1B, VSIG10L, IRAK2, ARFGAP2, WDR27, UAP1L1, PLXNB2, ACSBG1, TNS4, MCM3, ETHE1, PIH1D1, PTPA, FUT7, TRADD, KRT8, PMEPA1, COX5A, CEP131, CFB, NHEJ1, TYK2, TFPT, STING1, ARHGAP22, CIAO3, AAR2, AP3S2, RND2, UBXN11, SGSM3, METTL26, RAPGEF3, TENT5B, LRRC24, USP20, RAB34, TMED3, COX19, ARF5, MRPL58, ATP13A1, MED24, RAB11FIP5, RNASEH2C, TBCD, RELB, CELA1, KRT5, EML3, MAP2K3, COG1, PIGV, CHMP7, SHPK, DCXR, CYP1A1, EEF1G, E2F2, FKBP5, PRDX5, TLNRD1, MAD2L2, CHAF1A, MYL6B, TBC1D2, H3C15, ABCB8, YIF1B, DYRK3, USP5, EXOC7, TMCO4, CARD14, INAFM1, NDUFA7, ANKRD33B, INTS11, MREG, LRFN3, PARS2, PTGS1, TPCN1, MCRIP1, RNASEH2A, ROMO1, JMJD7, CSF3, LARS2, RDH10, COQ7, TEX2, POP5, LOXL2, ZKSCAN5, TBKBP1, TXN2, TNFRSF12A, TAX1BP3, RABAC1, WFIKKN2, ADGRA1, LIPE, MRC2, TMEM86A, MFSD11, KANSL2, HGH1, LTBP3, USE1, PCDHGC3, EIF3I, MEGF8, SART3, ATP5F1E, PUS1, COL14A1, RBM19, PKD1L1, DGCR2, ATP1A3, DIPK1B, TMEM143, OGG1, GNL1, DRG2, B3GALT6, OGFR, SLC10A3, KLHL36, SRPX2, RBM42, SLC52A2, H2BC12, SORT1, MRM3, DNMT3L, GRINA, ABHD16A, GABARAPL1, S100A13, RRP7A, ADIPOR2, HDDC3, NIP7, UBA52, TBXAS1, DOHH, THOP1, MRPL16, FBXO2, NUGGC, LIMK1, OBSCN, MRPS12, SGPL1, SHF, ATP6V1B2, CADM4, CBR3, SYMPK, ITPRIP, COQ6, VMAC, ACAP3, IGFBP6, IL4R, KCNAB2, PITPNM2, PSAP, PGAP6, PSMB8, TFE3, ABHD17A, FSD1, FMNL3, UNC45A, KIF26B, TRAF2, AURKAIP1, MPG, MEAK7, NDUFV1, PHLDA3, MYDGF, TIMM50, LRRC47, DCTN1, PADI2, POP7, CUL7, PLA2G6, ATP5ME, GFER, PLIN4, BRME1, PHLDA1, METTL13, TMC6, FLAD1, SOD2, QSOX1, MMP9, RPAP1, ATG2A, ZMAT5
